Paper: PMC10562414 (part 3 of 3)
Gene lists read by software from the paper's tables and supplementary files (Rummagene). Names were converted to human gene symbols, whatever the organism studied; row order is not kept.

Column: 41467_2023_41893_MOESM18_ESM.xlsx-Fig_5-Unnamed_31
Caption: Source Data
Genes (30): MYLK4 PIM3 CAMK4 AKT2 MAPKAPK3 STK38L LATS1 MKNK2 GCK PIM1 RPS6KA4 CAMK1D PRKACA PIM2 DAPK2 DCLK1 PRKD2 AKT1 PKN3 MYLK3 PASK CHEK2 SGK1 RPS6KA5 SIK2 PKN1 LATS2 NUAK2 CDC42BPA PRKD3

Column: 41467_2023_41893_MOESM18_ESM.xlsx-Supplementary_Fig_8-Unnamed_4
Caption: Source Data
Genes (10): GSK3A ARHGEF11 AKAP13 RAB1B SNCA GBF1 YWHAQ FLNA AP2B1 AKAP5

Column: 41467_2023_41893_MOESM9_ESM.xlsx-Sheet1-Genes
Caption: Supplementary Data 5
Genes (2144): RABEP1 U2AF2 PDIA4 TTC7B MTCL1 LMNB2 TWF2 STMN1 RPA3 XRCC1 EMC3 CHD4 PEX14 FBXO4 CYC1 MICOS13 RBMX ZMYM4 USP10 ACTN4 TAB1 TPD52L2 DHX15 ETF1 SYNRG UQCRB PRKCB PACSIN2 MTFR1L RRAS2 CCDC86 REPS1 BRD2 TRAPPC12 PRPS1 COASY KPNA4 NCOR2 CCDC47 RPS6KA3 PSMA5 MIDEAS HECTD1 POLG ADAR TPM2 ATAD2 TUBB8B SMARCD1 PRKCI PCNP LCOR UTP14A IMMT HSP90AB1 RRM1 SNRPD2 ATIC NME1 SRM SF3B3 RFC2 GNB1 DKC1 OTUB1 H1-10 TMPO DAXX IPO9 HTATSF1 PSMC2 GPD2 TXLNA SCCPDH NCAPD3 ERCC5 PPP1R3D GRSF1 CDKN2AIP CSDE1 KLC3 UBE2C GORASP2 CCT6A ALDOA XAB2 ZFP91 NUCKS1 WNK1 DPYSL5 ADD2 NUP160 ZNF579 NSD2 JPH1 PYGO2 SLAIN2 MPST CENPT CDV3 BCLAF1 TOMM70 NUCLEOLIN TIMM9 PPA1 PRKAR2A RUVBL1 ATP6V1G1 MYH9 EIF3B CTBP2 SLC25A32 STOM CCDC8 CEP43 CALD1 FARP1 NDUFV2 MYO1C IMPA1 ACTR1A GINS3 MALT1 TOE1 RPLP1 EI24 RAVER1 TRMT61A MACF1 TOMM22 PEA15 RPL28 AKAP5 PARG RCN1 NUP205 HNRNPK CKB PDHX SRP19 PDS5B SETDB1 MAPK1IP1L LSR ACP1 RPRD2 NUP85 AIMP1 MRPL3 SERBP1 SNIP1 SLC16A1 CLIC4 CLTC HDLBP NES STX5 BLTP3A KIF4A EMC1 CAND1 PAK2 RNASET2 AKR7A2 FCHO2 DDAH2 LMAN1 BUB3 FNBP4 ACADVL PCBP1 SACK1H NGFR CNOT2 UBE2L3 EIF3A TTLL12 YTHDF1 NF1 ANP32A SPR PLS3 TM9SF3 SEC22B SENP3 TRIM25 MCM3 QARS1 CENPV PGAM1 DCUN1D5 UQCRC2 DCPH1 VPS26B PUM1 PFKM AGFG1 TRIM3 PRMT5 GIGYF1 NSL1 FHL1 PRKAG1 FUBP3 ARFIP1 ADSS2 PCM1 RTCB WDR11 ABI1 NECAP2 RPS4X CARM1 PDS5A CCDC124 MAP7D1 ABLIM1 TTC28 TRIP12 RPS8 SH3GLB1 DNAJC2 STK24 TOPORS TUBB2A PAICS CRTC2 ATP2A3 UBB RAB11FIP1 HARS2 VIM SMARCA5 RPS28 CIAO2B PDXDC1 GNS EMC2 MZT2B UGDH TRAFD1 DDX46 CLIC1 FAHD2A CUL3 PPP1R10 ACSS2 ETFA TAF9B KTN1 NSMCE3 NRDC ZC3H18 ARHGAP35 RTN3 GPKOW RNF214 LBR RPS13 PTBP3 MSH6 TACC2 EIF4A1 CYCS TXNRD3 EXOSC1 SMN2 LMAN2 RC3H1 CAPRIN1 CYB5A PLCG1 DDX54 APEH HAGH ZDHHC5 GART CFL1 ZC3H13 HNRNPU CLASP1 EPB41L3 BRIX1 RBM28 PDAP1 MGST2 AAR2 FUS MVB12A ESYT2 GNPDA1 UNG SLC25A13 SREK1 TMCO1 HADHB PCYT1B MMUT GSK3A CCDC9 UBQLN2 SMARCA2 RB1 MPRIP PRPF19 DDX23 UTP4 NASP GTF2F2 METTL2B GBF1 YRDC INCENP CCT7 RPL4 YWHAB LDHA ILF3 SCML2 CD2AP TMED10 DCTN4 TERF2IP UBXN7 BUD13 AHSG FGD1 PTDSS2 UBQLN1 SNRPA CAT UNC45A AKAP1 HK1 OTUD4 SEC24C STK10 DENR SPINDOC EPB41 TBC1D9B TLE4 EPN1 PLEKHA7 QSER1 APOC3 PRPF8 COG4 ECPAS MDH1 PPAT WASF2 GOLGA4 COPA DPF2 ATP1A3 GRN PRKACA PCNA SRRT CYFIP2 SPAG9 AFF4 NAXE GFPT2 MIEN1 BAIAP2 HCFC1 P4HB SRRM1 HNRNPDL NUP88 TCOF1 DHX9 SEC24B WDR1 DDX3X RER1 CD2BP2 SNAPIN RRBP1 HSD17B10 IARS2 CTTNBP2NL HEXIM2 TPR RBM33 MCCC2 CAVIN1 JUP KANK2 PPIG POLRMT BAD UBXN4 EMG1 TK1 BCL7C DDOST MTDH H1-5 C11orf96 SAFB2 SYNE2 PFKP STAU1 CSTB SLC12A7 TASOR DNAJC19 SOD1 RAP1A ECHS1 ACTA1 HYOU1 NHERF1 YBX1 PPP1R2 EPPK1 TBC1D5 PSMC1 MTX2 SRP14 PABPC1 TFRC KPNA2 SH3PXD2A RALGAPA1 SSR3 ATF3 EIF4EBP1 TRA2B ANXA2 PRKD1 EML4 IRF2BPL ACADM DHODH TFPT UQCRC1 PTTG1 CCT5 PRP4K AP3M1 DPH7 SACS RPTOR RBM12B SNCA PFN1 NUDT3 ACSL3 CDCA5 KIF1A TOMM40 INTS5 PSMD14 ZNF385A NKTR SUDS3 ZPR1 BCL10 POLR2D SNRNP40 PI4KA HMGB3 PALLD CDC5L ELP1 GEMIN5 RBM12 PPAN PSMB2 ATG4B FIP1L1 RPL37A FBL DNAJC13 NUP155 TACC3 NDUFV1 YAP1 DHX29 RPL13 MED14 EXOC6 GTF3C1 ZZEF1 GTF3C2 MAPRE1 EIF4G3 KRT8 BICD2 GBE1 ARIH2 CDK13 ECSIT HNRNPF RIF1 ATG16L1 TARBP2 ACTR3 TBC1D24 CCNK SLC7A6 BRI3BP STAM H2AC25 EPS15 ULK1 CD276 NPLOC4 SRP72 SNW1 CKAP4 DAP BBX EPB41L2 CHAF1A HSPD1 STIM2 SRSF1 EP400 LAMC1 WAC MNAT1 ZNF384 RANBP1 EXOSC2 TSC22D4 PARK7 YARS1 COPG1 UBE2D4 VCP IKBKG DNM1L CHD3 KIF2A DUSP10 CETN2 TJP2 CYB5R3 GTF3C5 MAP7 PGAM5 PKP2 RALY PABIR1 GID8 HNRNPM SRSF6 IDH3B GPS1 ANKRD17 TAF12 ATP6V1B2 TBC1D22A LYPLAL1 SHMT2 KRI1 KANSL1 MAP2 DCTN2 EFTUD2 CTNNA1 PRIM2 MIEF1 SEC63 CHERP SKIC8 PDCD5 EMSY NDC1 PPHLN1 ENO2 RAN RPL8 RAB10 CAPN2 GPI CAPZA2 METAP1 NT5DC1 FAF2 FLYWCH2 HIRIP3 GIGYF2 NCOR1 SLC35B2 BRD3 FASN KRAS HSPE1 BPNT2 NPTN TOMM34 SCAF4 RPL3 ERBIN LAMTOR1 TRAPPC4 PPP1R7 TEX10 SQSTM1 TOM1L1 DDX39A DYNC1H1 EIF2AK2 TSLIG3A BORCS6 NCK1 DNTTIP2 RRP1B OGFR MTA2 DDX17 SNX12 TMA16 USP9Y CSTF2 PPM1G RBM15 AHCTF1 MOGS HABP4 MRPL14 CAPZB NDE1 BACC1 MLST8 COPS4 DLG1 DHRS4 MTOR NBN VRK1 BICRA VPS35 FOXK2 DNM2 SLC35E1 ANXA5 CRK RRM2 RANBP2 GOLGA3 TALDO1 SIRT1 PDLIM4 ARHGAP12 RPL18 WIZ USP42 MOV10L1 CLUH RNF20 MIOS RPS17 ITFG2 TSLIG2 NUP188 ACO1 ACTB JPT2 CDK7 RPL5 SNRNP70 GAMT FAM53C ENAH TLN1 MINK1 RBM39 ACIN1 PI4K2A EFHD2 ZNF185 ALCAM PYGB CCT8 RPS20 RC3H2 RPL7 RIC1 PAFAH1B2 RBM17 GFER MACROH2A2 SLC41A3 SUFU NSUN2 HDAC1 NFATC2IP FANCD2 NIFK C9orf78 ZC3HAV1 RNF123 RNPEP GFM1 RPLP0 MIF C2CD5 PCNT DPYSL2 FLNA ACLY HSP90B1 PSMD11 HSPA4L MON2 CCT4 CPSF6 ABL2 SMG9 LDHB DNAJB11 UTP15 SULT1A3 PDCD10 MDC1 DYNC1LI1 PGM2L1 PRDX3 MICALL1 ARMCX3 AHCY SSRP1 FYTTD1 COPG2 CDC27 PNN NAB2 SRSF10 DDX55 BAZ1B KHDRBS1 ZYX MDH2 RAB35 SMC5 RBM26 LRPPRC SRSF7 RAPH1 PNISR XRCC6 RAB14 RPL24 SEPTIN9 PRPS1L1 TOP1 KIFAP3 EIF4H ACADSB XRCC5 PALM GCDH UBE3C TFB1M TUBB4B MBD1 RPS6KA2 SRPRA SUPT5H PRKAR1A MYLK PKP4 MARK2 AFDN SDE2 CC2D1A H3-3B MARCKS PPIA ATE1 ARHGEF2 ALB NDUFS1 PTPN1 ZMYND8 FNBP1 ACAT2 CALU CCDC6 HNRNPA3 SFPQ WDR74 LPCAT2 POLD3 TGM2 NCAPD2 COPB1 TRA2A MTF2 ACAA2 DCTN1 NUDT21 RSRC2 SH2D4A MATR3 ANP32E LMO7 COPS7A KMT2A UTP18 TOR1AIP2 ORC5 PHKA2 H3-7 CACYBP SKIC3 NIPSNAP2 UBE2O PSMD13 TBCB PGRMC2 LEMD3 DIS3 SRSF4 ENO1 SSH3 CPSF1 FKBP4 TUBB8 SSB ACTG1 ARHGEF11 LUZP1 ACAD11 SMC4 NUMA1 PRDX2 HNRNPR MCTS1 TLE3 STK11IP MYH10 SURF6 KYAT3 TRIP10 BAZ2A YTHDC2 PLPBP CUX1 SDCBP CKAP5 TCP1 LSM14A YEATS2 H2BC5 EIF4EBP2 SEPHS1 ZNF687 UGP2 CDC16 RALGPS2 RBM25 HSD17B4 PSMC3 ARPC1A GSTO1 GNB4 CDC23 EIF6 EIF5B KLC4 PARN GPN1 IPO5 G3BP1 FAM8A1 MAPRE3 UBA2 POTEI CIRBP NCAM1 ANAPC1 RPLP2 NAA10 DHCR7 DARS1 COBLL1 AKT1S1 UBR4 DLST CCT2 KRT19 PPP2R2A TM7SF2 R3HCC1 PPP4R2 PARD6B TFG CLASRP KIF18B DBN1 SMARCC1 STIM1 ENO3 PKP3 SMS RAB5B ANXA7 GPRASP2 KRT15 ANK3 ARHGAP17 DDX5 MAT2A ANLN BCL9 DLAT SCAF1 ABCC4 MAP4 HNRNPUL2 CDC123 SVIL SARS1 HNRNPUL1 LEO1 RTN4 EXOC4 CPEB4 ZNF598 CLIP1 OXCT1 PGRMC1 LRRFIP2 HSPA1L PKM KRT1 ZNF768 ZNF638 HINT1 RSF1 HSP90AA1 RPL29 DCAF1 DDX1 OGDH WDR7 H1-4 CNP ZNF428 RAB11FIP5 TXNDC5 RPS3A THOC5 MTHFS KIF11 ARHGEF7 STRN4 CTNNB1 RB1CC1 CNN2 RBPMS PML EEF2 PCBP2 PSMD10 NEK1 HECA TCEA1 KHSRP ZBTB48 TRMT1L DNAJC7 PIN1 SRCAP GEMIN2 WDR5 NME4 SEC13 RPS27A ZFYVE16 EIF3I SLC18B1 THRAP3 MSI1 RSL1D1 SMC3 DCPS FKBP5 SEC31A SND1 NUP98 CD44 PPP1R9A PLRG1 CORO1B RAB13 TPT1 AARS1 PDLIM5 DBNL SUPV3L1 MTPN TMEM201 PDE5A CS WAPL KLC2 CTBP1 PAWR H3C12 USP15 PHRF1 TMEM126A SRSF9 COPE ERGIC1 NUP54 RFX1 TIA1 DTD1 SUPT16H DSTN UTP20 ACOT7 PXN HIBCH EDC4 ARAF ZC3HC1 TACO1 UBA6 TOMM6 TPI1 EPHX1 HMOX2 YIPF6 PRDX1 LRRFIP1 PALS2 EIF4A3 RBBP6 GTF2F1 ASAP1 GNL1 DRG1 SORBS3 PKMYT1 TBC1D10B CHCHD6 RBM14 LARP7 PDLIM1 APIP PARD3 PPP1R12C SASH1 ALDH18A1 ACTBL2 DDX50 CDK2 HSPA1A FLAD1 PBDC1 ATRX BAZ1A PGM1 XRCC4 SBF1 HNRNPA1L3 KMT2C HSF1 XRN2 BRD4 CRTC1 NPM1 DOCK7 SF3B1 FABP5 ADD3 HAUS6 HSPH1 TMEM164 ZFR ANXA11 KRT6B NSDHL POLE4 TRIM28 SUGT1 YARS2 VDAC1 ICE1 CAMKK1 PFAS MECP2 RDX WDR62 JADE3 CNOT12 TUBB3 NUP133 KANK1 CBR1 RPS6KA1 UBXN1 CALR REPIN1 OLA1 MRPS31 TMEM163 PAAF1 GATAD2B PLIN3 HIC2 ATP5F1A EAF1 USP24 TOR1AIP1 TMX1 CAP1 CHORDC1 HNRNPH2 PELP1 TUBGCP2 SAAL1 YES1 CEP170B TBL3 TRMT5 GSK3B SRSF2 PSMD4 RPS5 GGH G3BP2 MYO18A RPL12 CRYBG1 ELAVL1 PSMB3 TJP1 EIF2A TKT CENPB ANK2 RGPD4 CBX1 EZR GAPDH PRKDC CTDSPL2 MYL12B SBNO1 COMMD9 PRKAB1 DPYSL3 KIF5B EIF2B4 TUBA1C PKLR POM121C MTX3 BAIAP2L1 CLPX SUCLG2 NSFL1C LIG3 HMGCS1 SLC6A15 TTC33 BACH2 ZMYM2 HNRNPA1 TMEM65 CDK16 PGD CLASP2 TRIO IGF2R UBA5 PPIP5K2 MKRN2 KAT7 SYNJ2 STUB1 PPP1R14B GLE1 PATL1 CDK4 DIDO1 ENSA ATXN10 HOOK3 ZNF318 GOT1 SRPRB EIF3J ZC3H4 PSMB4 EIF2AK4 ARFGEF1 ARFGEF2 NOP56 HMX3 LMNA CRTC3 SENP6 CDK11B HACL2 ADSL ATP6V0A1 PSMA2 EDC3 TBC1D15 TFE3 ABCE1 NIT2 ATP5F1B RPS23 TARDBP GSTP1 PPP1R12A MTHFD1 CCT3 RFC3 MAU2 BRAT1 POLA1 PKN1 SLU7 UBA1 ACOX1 BTF3 CTPS1 MSI2 CIZ1 BCKDHA YBX3 XPO5 WDR44 AK2 C8orf33 CAD RFC1 AATF NUDT19 ACO2 RPL3L MYBBP1A RNF114 TPP2 SPECC1 INF2 BCL2L13 FH RBM15B MYEF2 ATXN7L3B ALDOC RMDN3 H2AC21 NOP2 VIPAS39 TP53BP1 ARHGAP21 ATP2A2 CHTF18 APC ITIH2 LSM3 ARFGAP1 NELFE PTGR1 ERLIN1 CNDP2 HSPB1 AIFM1 TLN2 SAMD4B IRS1 NUDT5 ARID1A C2CD4C STT3B UBAC1 PPP6R3 NUP62 IPO4 SF3A3 THOC2 FOXK1 DDX39B PCIF1 SEPTIN7 STK26 PAK1 UBE3A LRWD1 CCDC97 CHMP4B TXN SLC4A1AP CWF19L1 CUL4B NUP214 COX5A METTL3 FXR2 RPL23A ARFGAP2 ZC3H11A SLC25A11 SRC PTMS NMT1 ANXA6 HECW2 PRR12 YKT6 ELOC CARHSP1 RO60 PSAT1 LTA4H TNIK H2AX BNIP2 ADNP RBM7 SCAF8 DACT1 NIPBL NUDT1 ATXN2 CPT2 PRPSAP2 HTRA2 PSMD2 MRPL53 ARHGEF12 EIF3H SARS2 CHAF1B DYRK1A DDX6 URI1 MAST2 OTUD5 GANAB CCDC85C IGF2BP2 PLEC C1QBP MRPS25 TTYH3 PPP4R3A POP1 KIF13B DDX51 ANKRD26 HSPA2 H2AJ MSH2 NOP58 DPP3 UAP1 ECI2 TUBA8 DFFA UTRN ARMCX4 SCFD1 HMGB1 NME2 CHCHD3 WTAP ALG3 HDAC7 DEK TLK2 FEN1 PRDX4 DPP9 RPAP3 PPP1R8 ALDOB PABPC1L2B MIPEP SHISA2 OVCA2 KCTD12 LACTB2 NEK3 TIMM17B SFTPD APPL1 TNS3 NAMPT TAF15 ITPR3 EIF1 VAMP2 ZRANB2 NEDD4L PEBP1 PRKRA SNRPD3 SF3B6 RPP30 UBR1 GNB3 C2CD2L ITPR2 CCNY MEPCE AHNAK NAA30 C19orf25 ASH2L TRRAP EHD4 SP100 SNU13 SIPA1 CYB5B BMS1 ADD1 CLINT1 PA2G4 ACAT1 ALDH5A1 PHF2 RBM3 PC IARS1 ERCC6L RAC1 CREBBP RPS6 EPN2 LARP4 CCAR1 PPIL1 HSPA5 FSCN1 MED1 NUFIP2 THOC6 SZRD1 MAP3K7 LRBA CSRP1 PCF11 MARS1 EPS8 RPS15 PDPK1 RASAL1 DSP SKIC2 YWHAZ SLTM UFL1 PYGM WRNIP1 PDZD8 CAST TRAF2 NUDCD3 SEC23A KMT2D SORD SFXN3 PLAA ADPGK CTSC RACGAP1 CPNE3 MKI67 PHLDB1 DENND4C ACTG2 PSD3 FLCN MAPT POLR1A AP2B1 AKAP13 AGTRAP MT2A MCM4 EIF3L ANXA4 HEBP2 ATXN2L ZCCHC8 SNTB2 MAGED2 SPECC1L PRPF38B RPL17 GTF3C3 EIF3F PAPSS1 CCNL1 NFXL1 PRKD2 GPHN SMC1A SMCHD1 PITPNB COPS3 WDR36 CSNK2B USP47 SNX2 AAK1 EWSR1 MAVS MAP1B AGRN IQGAP1 MRPL12 ARF3 NUP50 SEC16A PDIA6 PDE12 EIF2S1 SMARCA4 NUP210 SMPD4 NUP43 SYK TOP2A SNTB1 RBM20 PSMC6 POTEJ METTL16 RAB4A FAM169A NKRF WDR20 CDH2 RPS3 RELCH RAB6D TUBB4A BAG3 SRPK1 UCHL1 SRFBP1 POLR1H STK39 MYO9B MAP2K3 PSMD1 LIMCH1 POGZ STOML2 MOB1B FAM76B GSE1 PPP1R35 PGM3 CLNS1A RBBP7 SRRM2 DDB1 CANX HUWE1 FSD1 SAMHD1 PGK1 MIA3 FAM120A GPSM1 CBFB SRSF11 HSPA9 AMOTL1 PHB1 AKAP12 MRPS30 RABL6 GAPVD1 RARS1 GCLC MAP3K2 PACSIN3 WASHC5 NANS MVD CGN ESYT1 GINS1 HNRNPL DIAPH1 VDAC2 PPP1R15A GPATCH8 CAPN1 COL5A2 POTEF XPO7 TOM1 ALKBH5 IPO7 MRTFB NUBP2 HNRNPAB ITPRID2 WDR43 RHOC WASHC2A MACROH2A1 EIF4ENIF1 HSPA4 VIRMA DDX21 NFRKB SLC25A6 BOD1L1 MCM3AP TM9SF4 NRBF2 CMTR1 CAMSAP3 H1-2 RANGAP1 BPTF HADHA AIP CDK5 CIP2A SNX9 CTTN GSR ACTN1 UBAP2L SYNCRIP RAE1 SLC35H1 LAMTOR5 FLNC ILF2 HMGB2 CASP7 SON PPIF TRAP1 GSPT1 AMPD2 IGF2BP1 ACTL6A PCBP3 SHROOM2 MTCH2 EPRS1 OSBP FDXR PAK4 OSBPL11 CTNND1 VAPB CUL2 TUBB1 ZMYM3 NCBP1 PDCD4 OAT ETFB MYO5B VDAC3 RPL30 HNRNPH1 CUTA HYPK PUM2 GPN3 EEF1D TRUB1 POLD2 KRT10 MOV10 CCAR2 IRF2BP1 MRPL49 MAP2K2 RBX1 IRF2BP2 ISOC2 SUCLG1 GOLGB1 MYCBP2 HSPA8 RPA1 RBM10 SFN RPL21 TPX2 RPSA WDR26 TTC9C ATP5MF BCR ILKAP SARNP KRT18 SNRPB2 NELFA MTMR12 SGPP1 SLC7A5 CYRIB TRMT1 LASP1 BAG6 ASRGL1 RPRD1B ZNF609 GTPBP1 RALBP1 CFL2 HEXIM1 RRAGC USP14 MTMR3 TBL1XR1 SH3KBP1 DNAJC5 ZDHHC18 SMARCD2 MRGBP AASDHPPT RNF40 ANKRD13D NAGK SIN3A DLD TCF20 GPRC5C ITSN1 ANKS1A CEP170 PCMT1 SPAG1 KRR1 SMG1 SEPTIN2 WBP11 TTC1 GIT1 PLEKHA5 ARL3 QDPR SNRNP200 ZC3H14 PSMA4 CLPB AUH GARS1 C12orf57 HDGFL2 PABIR2 ALDH7A1 STRN3 EEF1A2 KPNB1 EEF1A1 SEC61B TSC2 CASC3 DYNLRB2 PTBP1 CAPZA1 PPFIA1 NELFB POM121 TMED9 DCP1A U2SURP HADH PPP4C NRBP1 HMGA1 POLR2A BZW1 USP5 COG2 EEF1E1 CAMSAP1 FUNDC2 TARS1 TUBB6 YTHDC1 USP8 CTSA APRT ME2 PRDX6 WDR77 CDS2 SAFB SYMPK ANXA1 CDKN2A PSMD3 LIMD1 ZNRD2 VPS50 NDUFA10 LARP4B PRMT3 NUP153 SLC25A5 POLD1 FUBP1 SYNJ2BP NCAPG PHLDB2 EEA1 BDH2 PRRC2B NONO F5 TP53 DDB2 FXR1 PITHD1 ARHGDIA LIMA1 EIF4G2 KDM1A JPT1 SLC1A5 RRS1 PTPN2 EPS15L1 AP3B1 EBAG9 TIGAR PRMT8 LMNB1 IFT25 CDK1 TUBA4A NDRG2 MARF1 NDRG1 PPA2 SERPINH1 EP300 RNF213 JUN NT5DC3 F2 ASPSCR1 DYNLL1 RPL6 GMPS TNK1 NAP1L4 MYH4 HPRT1 TAGLN2 ARPP19 CAMSAP2 COPB2 UBE2J1 RUVBL2 GPAT3 EIF3M AGPS SPTBN1 NUP35 CIAO3 YWHAE SCARF2 INPP5F SWAP70 PDIA3 NHSL3 SIRT2 PHC3 NUP107 HNRNPC GDI2 PBRM1 CDC42EP1 UFD1 CUL4A NOLC1 SSBP2 PDHA1 LYPLA2 ELF1 ATF7IP GATAD2A ARF6 SCAMP2 PHF3 BTF3L4 KTI12 EIF3E EIF4B RNH1 EIF3G EMD RAB12 PPP2R1A HS1BP3 NUP93 ATP1A1 SDHB PSMD12 HMGA2 MCM7 PRRC2C TAF6L ADGRL2 MCM6 EGLN1 STRN CCDC22 EIF5A CDK12 STRAP PHGDH MTREX STRIP1 NCOA5 OTUD7B HACD3 VCL PRKCSH SLC38A1 PPP5C ERP29 MLF2 H3C13 AK1 SMARCE1 MCMBP HMGXB4 GLRX5 MARCKSL1 PTCD1 COQ8A PLPP6 RCC1 ARMC10 TBC1D4 NUMB NKAP DPM1 GFPT1 GLUD1 SACM1L TMEM245 CIAO1 MSH3 RRP8 RPS7 SART1 SPEN PRRC2A FLNB CENPA LARP1 NAP1L1 ABCF1 TERF2 POLA2 EIF4G1 GAK MYL6 PI4KB CLTCL1 MRE11 ARHGAP1 KRT9 SLC25A3 PPME1 MT1X SETX IGF2BP3 CAV1 NFIB EHMT1 SRP54 FARSB STIP1 MYG1 EEF1B2 RBM34 PPT1 OSBPL3 SF3B4 LIG1 PCCB PTGES3 CABLES2 HDGF MYO1A ABI2 SCPEP1 RLF CAAP1 RBM4 HBS1L RBM23 SAMD1 NPM3 CD9 SPTAN1 NDUFB4 EIF3CL SCAF11 CSNK2A1 CSE1L PKN2 SUMO1 IMPDH2 SBDS PSIP1 TOP2B SIK3 UBA3 FLOT1 CELF6 RAD23B UPF1 PTMA NIBAN2 ZNF592 EEF1G MYO1B RAB1B MAP1S BCAS3 CAPNS1 SH3BP4 ARCN1 HDHD5 PARVA DMAP1 NEDD1 SEC23B PITPNA BRAP LDLRAP1 CEP55 TRPT1 ZKSCAN1 EIF2S2 PABPC4 UMPS IWS1 CCNYL1 PAXX CHD8 ATF2 MCM2 PHIP EXOC7 SF1 IRS2 MTA1 CNOT3 FKBP15 MED30 PARP1 PGM2 NAA15 GPALPP1 SUCLA2 SNX1 OXSR1 SNAP23 PYM1 SNX5 EXOSC3 PNPLA6 UBFD1 SART3 RECQL GTF2I PYGL MSL1 GTF3C4 SLK BASP1 CAVIN2 DCAF10 ZBTB21 HELZ PPIL4 STK33 TUBB USP9X SCRIB HNRNPA2B1 XPO6 SDF2L1 CDC50A DCTPP1 MAN1A1 HIBADH HSPA6 ARMC1 CNBP RCC1L SF3A1 CYFIP1 YWHAQ SLC25A22 CHAMP1 CEP131 RPN1 EPS8L2 COIL TJAP1 NCAPH2 PPP2R5D AGGF1 MAP4K4 KPNA3 ACAD9 MON1B OPTN SF3B2 MCRIP1 PANK2 PUF60 EIF2B5 GSS SMARCC2 SHMT1 USO1 H1-3 SRSF3 TAGLN3 DDX42 EIF4E
